Paper: PMC3874590
Source: Rummagene, which extracts columns of genes from supplementary tables. Genes are given as human symbols even where the study used another organism, and not in the table's order.

Column: v1.xml-Table_4-Gene_Symbol
Genes (27): TPX2, DCN, CCNE2, PRCP, ASPM, KIF20A, DTL, LIPA, PCLAF, TTK, TOP2A, HMMR, CENPF, PRC1, ECT2, CDKN3, BUB1, CCNA2, CCNB1, TYMS, MELK, E2F8, ESPL1, CEP55, PBK, FOS, BUB1B
